Source: Rummagene, which extracts columns of genes from supplementary tables. Genes are given as human symbols even where the study used another organism, and not in the table's order.

Genes (6): CTSL, GDF15, IL6, TFF3, TNFRSF10B, TNFRSF1A
Column: cvab262.nxml--Biomarker
Caption: **Table 4**  Spearman correlation between the top candidate PEA biomarkers and established biomarkerscTnT-hsNT-proBNPIL-6GDF-15suPARFGF-23TRAILR2TNFR1TFF3CTSL1

Genes (207): ACE2, ADA, ADAMTS13, ADM, AGRP, ALCAM, AMBP, ANGPT1, ANPEP, ARTN, AXIN1, AXL, AZU1, BDNF, CA5A, CASP3, CCL11, CCL13, CCL15, CCL16, CCL17, CCL19, CCL2, CCL20, CCL22, CCL23, CCL24, CCL25, CCL28, CCL3, CCL4, CCL7, CCL8, CD163, CD244, CD274, CD4, CD40, CD40LG, CD5, CD6, CD84, CD93, CDCP1, CDH5, CEACAM8, CHI3L1, CHIT1, CNTN1, COL1A1, CPA1, CPB1, CSF1, CST5, CSTB, CTRC, CTSD, CTSL, CTSZ, CX3CL1, CXCL1, CXCL10, CXCL11, CXCL16, CXCL5, CXCL6, CXCL9, DCN, DECR1, DLK1, DNER, EGFR, EPHB4, FABP2, FABP4, FAS, FGF19, GDF15, GLO1, GRN, HAO1, HGF, HMOX1, HSPG2, ICAM2, IDUA, IFNG, IGFBP1, IGFBP7, IKBKG, IL10, IL10RA, IL10RB, IL12B, IL13, IL16, IL17A, IL17C, IL17D, IL17RA, IL18, IL1R1, IL1R2, IL1RN, IL2, IL20RA, IL27, IL2RB, IL36R, IL4, IL4R, IL5, IL6, IL6R, IL7, ITGB1BP2, ITGB2, KITLG, KLK6, LEP, LIF, LIFR, LPL, LTA, LTBR, MARCO, MB, MEPE, MERTK, MMP10, MMP12, MMP2, MMP3, MMP7, MMP9, MPO, NGF, NPPB, NRTN, NTF3, OSM, PAPPA, PARP1, PCSK9, PDCD1LG2, PECAM1, PGLYRP1, PI3, PLAUR, PON3, PRELP, PRSS27, PRSS8, PRTN3, PTX3, RARRES2, REN, RETN, S100A12, SCGB3A2, SELE, SELP, SELPLG, SERPINA12, SFTPD, SIRT2, SLAMF1, SLAMF7, SOD2, SORT1, SPON1, SPON2, SPP1, SRC, STK4, SULT1A1, TEK, TF, TFF3, TFPI, TGFA, TGM2, THBS2, THPO, TIMP4, TNF, TNFRSF10A, TNFRSF10B, TNFRSF10C, TNFRSF11A, TNFRSF11B, TNFRSF13B, TNFRSF14, TNFRSF1A, TNFRSF1B, TNFRSF9, TNFSF10, TNFSF11, TNFSF12, TNFSF13B, TNFSF14, TREML2, TRRAP, TSLP, VEGFD, VSIG2, XCL1
Column: cvab262_supplementary_data.docx-0-Variable
Caption: real-time PCR platform.10 Values are given as Normalized Protein Expression (NPX) and are log2-transformed (**Supplementary material online**)  Click here for additional data file

Genes (142): ACE2, ADAMTS13, ADM, AGRP, ALCAM, AMBP, ANGPT1, ANPEP, AXL, AZU1, CA5A, CASP3, CCL15, CCL16, CCL17, CCL2, CCL24, CCL3, CD163, CD4, CD40LG, CD84, CD93, CDH5, CEACAM8, CHI3L1, CHIT1, CNTN1, COL1A1, CPA1, CPB1, CSTB, CTRC, CTSD, CTSL, CTSZ, CXCL1, CXCL16, DCN, DECR1, DLK1, EGFR, EPHB4, FABP2, FABP4, FAS, GDF15, GLO1, GP6, GRN, HAO1, HMOX1, HSPG2, ICAM2, IDUA, IGFBP1, IGFBP7, IKBKG, IL16, IL17D, IL17RA, IL18, IL1R1, IL1R2, IL1RN, IL27, IL36R, IL4R, IL6, IL6R, ITGB1BP2, ITGB2, KITLG, KLK6, LEP, LPL, LTBR, MARCO, MB, MEPE, MERTK, MMP12, MMP2, MMP3, MMP7, MMP9, MPO, NPPB, PAPPA, PARP1, PCSK9, PDCD1LG2, PECAM1, PGLYRP1, PI3, PLAUR, PON3, PRELP, PRSS27, PRSS8, PRTN3, PTX3, RARRES2, REN, RETN, SCGB3A2, SELE, SELP, SELPLG, SERPINA12, SFTPD, SLAMF7, SOD2, SORT1, SPON1, SPON2, SPP1, SRC, STK4, TEK, TF, TFF3, TFPI, TGM2, THBS2, THPO, TIMP4, TNFRSF10A, TNFRSF10B, TNFRSF10C, TNFRSF11A, TNFRSF11B, TNFRSF13B, TNFRSF14, TNFRSF1A, TNFRSF1B, TNFSF13B, TREML2, TRRAP, VEGFD, VSIG2, XCL1
Column: cvab262_supplementary_data.docx-1-Variable
Caption: real-time PCR platform.10 Values are given as Normalized Protein Expression (NPX) and are log2-transformed (**Supplementary material online**)  Click here for additional data file

Paper: PMC9302885
